Paper: PMC10245122 (part 2 of 4)
Gene lists read by software from the paper's tables and supplementary files (Rummagene). Names were converted to human gene symbols, whatever the organism studied; row order is not kept.

Column: mmc4.xlsx-Genes_regulated_by_HS_PEIs-Unnamed_1
Caption: Supplementary Table 4
Genes (1463): A1CF, AAAS, AAMP, AAR2, AARS2, ABCA4, ABCC10, ABCC3, ABCD2, ABHD12B, ABHD13, ABHD16A, ABHD17B, ABHD4, ABRA, ABRACL, ACADS, ACBD3, ACBD6, ACOD1, ACTG2, ACTL7B, ACTN1, ACTR10, ACVR1B, ADAM15, ADAM23, ADAMTS1, ADAMTSL4, ADAT2, ADCY4, AFG2B, AGA, AGFG1, AGPS, AHCYL2, AHSG, AIFM3, AIPL1, AK5, AKAP1, AKAP11, AKT3, ALCAM, ALDH6A1, ALG2, ALOX12B, ALS2, AMFR, AMOTL2, ANAPC13, ANAPC4, ANGPTL3, ANKRD1, ANKRD13C, ANKRD33, ANKRD40, ANKRD52, ANKS1A, ANKS6, ANO6, ANTXR1, AP2M1, AP4S1, AP5M1, AP5S1, APEH, APIP, APOA4, APOBEC2, APPL1, APPL2, AQP6, ARAP3, AREL1, ARF5, ARF6, ARHGAP26, ARHGAP5, ARHGDIB, ARHGEF17, ARID2, ARID4A, ARIH2, ARL14EP, ARL3, ARL6IP5, ARMC2, ARMC3, ARMC8, ARMC9, ARMH1, ARMH3, ARPP21, ARSI, ARV1, ASAP3, ASF1A, ASIC3, ASIC4, ATF2, ATG16L2, ATG5, ATL2, ATM, ATP11B, ATP1A1, ATP2A3, ATP6V0B, ATP6V1A, ATP6V1B1, ATP6V1B2, ATPAF1, ATRAID, ATXN2L, B4GALT2, BAK1, BBOX1, BBS2, BCL11A, BCS1L, BEND6, BFSP1, BHLHA9, BLZF1, BMERB1, BMF, BMP2K, BMPR2, BNIP2, BORCS5, BPGM, BRINP3, BRIP1, C11orf71, C11orf91, C14orf39, C15orf62, C1QL4, C1orf146, C1orf50, C1orf87, C2orf69, C3orf49, C3orf52, C4orf33, C5orf15, C5orf22, C8orf34, C8orf89, C9orf72, CA13, CABP1, CACNA2D3, CADPS2, CALB2, CALHM1, CALHM3, CALHM4, CAPN2, CAPN3, CAPN7, CARD19, CARF, CARMIL2, CASD1, CASQ2, CATSPER3, CBLN3, CBX5, CC2D2A, CCDC158, CCDC174, CCDC181, CCDC51, CCDC80, CCDC90B, CCKAR, CCL22, CCN1, CCNH, CCRL2, CCT3, CCT8, CD109, CD164L2, CD180, CD19, CD2, CD27, CD28, CD302, CD72, CD74, CD79B, CD82, CDC123, CDC27, CDC42BPA, CDCP2, CDK7, CDKAL1, CDKL1, CDX1, CELF3, CELSR3, CENPK, CENPW, CEP162, CEP350, CEP55, CEP57L1, CEP63, CEP78, CEP83, CER1, CERS2, CERS6, CFAP20, CFAP263, CFAP45, CFAP97, CHCHD1, CHD1, CHGA, CHGB, CHRM4, CHRNA2, CHST11, CHST9, CIB4, CIMAP2, CIMIP7, CISH, CIT, CITED2, CLCN3, CLDN19, CLGN, CLIP4, CLK1, CLK2, CLRN2, CLSTN3, CLUH, CMC1, CMPK1, CMTM5, CMTR2, CNOT8, CNOT9, CNPY3, CNRIP1, COA4, COL1A1, COMMD9, COPA, COPB1, COPB2, COPG1, COPG2, COPS7B, COQ10A, COQ5, COQ6, CP, CPA4, CPB2, CPEB2, CPNE5, CPNE8, CPSF2, CREB1, CREB3, CREBL2, CRH, CRTAM, CRTC2, CRY1, CRYBG2, CSNK2A2, CSRNP1, CTCF, CTLA4, CTR9, CTSC, CTXN2, CUL3, CUL9, CUTA, CUTC, CYB5R1, CYP26B1, CYP27A1, CYP2U1, CYP39A1, CYP51A1, CYYR1, DAPK1, DAPK2, DCAF7, DCPH1, DCTD, DDHD1, DDX47, DDX50, DEFB113, DEFB124, DENND4A, DENND4B, DENND4C, DHDDS, DHH, DHRS1, DHX15, DIAPH3, DIPK2A, DLST, DLX1, DLX3, DLX4, DLX5, DLX6, DMBX1, DMRTA1, DMXL2, DNAAF11, DNAI1, DNAI4, DNAJC1, DNAJC17, DNASE1L3, DNER, DNMT3A, DNTT, DOP1A, DPCD, DPH1, DPH2, DPY19L1, DPYS, DRAM1, DRC11L, DRD3, DRD5, DRG1, DROSHA, DUSP29, DYM, DYNC1I2, DYNC1LI2, DYNLT5, DYRK4, DYSF, DYTN, E2F3, E2F5, E2F7, E2F8, ECD, ECHDC3, ECT2, ECT2L, EDEM2, EDIL3, EDN1, EFCAB12, EFR3A, EGR4, EHD3, EHF, EIF2A, EIF2B2, EIF2B4, EIF2B5, EIF3D, EIF4B, ELAVL2, ELOVL2, ELOVL3, ELP2, EMG1, EML5, EML6, ENAH, ENO4, ENOPH1, ENPP1, ENPP4, EOGT, EOMES, EPB41L4B, EPC2, EPHA3, EPHA8, EPYC, ERC2, ERGIC1, ERP29, ERP44, ERRFI1, ESCO2, ESF1, ESYT1, ETV3, ETV4, EVX2, EXD1, EXOC3L1, EXOSC9, EXT1, EXT2, EZH2, F12, FABP1, FAM110D, FAM13B, FAM227A, FAM227B, FAM229B, FAM76A, FAM76B, FAP, FASLG, FAT2, FBLN5, FBN1, FBXL3, FBXO28, FBXO32, FBXO38, FBXO40, FBXW4, FCHSD2, FCRLA, FDX1, FECH, FEZ2, FGB, FGF5, FGF8, FGF9, FGL1, FGL2, FGR, FHOD3, FIG4, FLACC1, FLAD1, FLNC, FLVCR2, FOXB2, FOXRED2, FRS3, FSCN3, FTO, FTSJ3, GAB1, GABRB2, GABRP, GAD1, GADD45G, GALNT18, GARIN2, GARRE1, GATA3, GATB, GATM, GBE1, GBF1, GCC1, GCSAM, GDAP1, GDF6, GDF7, GEMIN6, GIN1, GJD2, GLRB, GLS2, GMNN, GNA13, GNAI2, GNAT3, GNB2, GNB5, GNRH1, GOLGB1, GORAB, GPC6, GPD2, GPR137C, GPR155, GPR22, GPR33, GPR37, GPR61, GPR63, GPS2, GPSM3, GRAMD2B, GRHL3, GRK6, GRM2, GRSF1, GTF2H5, GTF3C3, GUCA2B, GUCY1B1, HABP4, HACD3, HADHA, HAL, HAO1, HARS2, HBEGF, HCN3, HCRT, HEATR1, HECA, HECTD2, HECTD3, HELQ, HEPHL1, HESX1, HIF1A, HKDC1, HMGCS2, HNRNPA2B1, HNRNPD, HNRNPH3, HOATZ, HOMEZ, HOXC11, HOXC12, HOXC4, HOXC6, HOXD1, HOXD10, HOXD12, HPCAL4, HPS3, HRH4, HS1BP3, HS3ST2, HSD11B2, HSF5, HSPB8, HTR2B, HTR3A, HTR3B, HTRA1, HYAL1, HYAL2, HYPK, IBSP, IBTK, ICOS, IDE, IFI44, IFNG, IFNGR1, IFNLR1, IFTAP, IGDCC4, IGF1, IGF2BP2, IGFBP6, IGSF9, IL13, IL17B, IL1R2, IL22RA1, IL22RA2, IL23A, IL23R, IL25, IL5, IL7, ILDR1, ILDR2, INCA1, ING2, INHA, INHBA, INO80, INPP5J, INPP5K, INPPL1, INSRR, INTS13, INTS2, INTS3, INVS, IP6K2, IP6K3, IPO4, IPO5, IPPK, IQCH, IQGAP3, IRAG1, IRAK1BP1, IRF1, IRX6, ITGA4, ITGA5, ITGA8, ITGB7, ITGBL1, ITIH1, ITIH2, ITSN2, JARID2, KANK4, KAT14, KATNB1, KAZALD1, KCNA1, KCNC2, KCNC4, KCNE4, KCNH2, KCNH4, KCNJ2, KCNK10, KCNK3, KCNMB1, KCNQ4, KCNS2, KCTD21, KCTD3, KDM2A, KHDC4, KHNYN, KICS2, KIF11, KIF15, KIF1C, KIF2A, KIF2C, KIF5B, KIFBP, KITLG, KLC4, KLF10, KLF5, KLHDC10, KLHDC2, KLHDC3, KLHL24, KLHL32, KLHL38, KRAS, KRT7, KRT82, KRTCAP3, KSR2, LAMB2, LAMP5, LAMTOR2, LAMTOR3, LANCL1, LCLAT1, LCP2, LDB1, LDB2, LDLRAP1, LEP, LEPROTL1, LGI2, LGR5, LGR6, LHX5, LIAS, LIG4, LIN28B, LIN52, LIN54, LIPC, LIPH, LLPH, LMAN1, LPAR1, LPCAT2, LPIN1, LRATD1, LRBA, LRRC19, LRRC46, LRRC52, LRRC58, LRRC66, LRRC9, LRRN3, LRRTM2, LRTM2, LTA4H, LTBP1, LTBP2, LUM, LURAP1, LURAP1L, LY86, LYN, LYPLAL1, LYSET, LYSMD2, LZTS2, LZTS3, MACO1, MAEL, MAN1A1, MANF, MAP2K5, MAP3K12, MAP3K3, MAP7, MAPK8IP1, MARCKS, MARVELD2, MAT2B, MATN3, MBOAT4, MBTD1, MCFD2, MCMDC2, MCRS1, MCU, MDFIC, ME2, MED13L, MED30, MEF2D, MEPE, MET, METTL15, METTL21C, METTL25B, METTL3, MFAP3, MFSD6, MGP, MGST1, MICAL1, MICAL2, MIER1, MINDY1, MINDY4B, MINK1, MIPEP, MKKS, MLX, MMACHC, MMP16, MMRN2, MMS22L, MOB1B, MOB3C, MOCOS, MOXD1, MPDZ, MPL, MPPED2, MROH9, MRPL15, MRPL18, MRPL2, MRPL43, MRPL52, MRPS23, MSL1, MSL2, MSMP, MST1, MST1R, MSTN, MT4, MTERF2, MTNR1B, MTX2, MTX3, MXD1, MXI1, MYB, MYH10, MYH8, MYO10, MYO1C, MYOC, MYRFL, MYSM1, NAA15, NAA30, NAA35, NABP2, NADK2, NAXE, NBAS, NCAPG, NCKAP5L, NCOA6, NCOA7, NCSTN, NDE1, NDST1, NDST4, NDUFA12, NDUFAF5, NECTIN1, NEFL, NEIL3, NEK10, NEK4, NEK9, NELL1, NES, NEURL1B, NFE2, NFE2L3, NFKB1, NFKB2, NFYB, NHEJ1, NHLRC2, NINJ1, NIPAL2, NKIRAS2, NKTR, NKX2-8, NKX3-2, NME5, NOC3L, NOP9, NOS3, NOVA1, NPAS4, NPPC, NPR2, NR0B2, NR2C1, NR3C2, NR4A1, NR4A3, NRAP, NRBF2, NRIP3, NRP2, NRSN2, NSMCE4A, NT5C1A, NTF3, NTN1, NTSR2, NUP37, NUP54, NUP88, NYAP2, OAF, OBSL1, OCIAD2, OCLN, OGDHL, OLIG3, OLR1, OMA1, ONECUT2, OPALIN, OPN1SW, OPRM1, ORAI1, OSBP, OSBPL7, OSBPL9, OSR2, OTOF, OTUD4, OTULIN, P2RY13, P2RY6, P4HTM, PAK1IP1, PALMD, PAN2, PAQR7, PAQR9, PARPBP, PARVA, PAX4, PAX9, PBRM1, PCDH12, PCDH18, PCDH9, PCOLCE, PCSK7, PDCD11, PDCD4, PDE12, PDE1B, PDE5A, PDE6C, PDE6D, PDGFB, PDGFC, PDGFD, PDGFRB, PDGFRL, PDYN, PDZD7, PDZD8, PDZD9, PELI3, PENK, PEX3, PEX5L, PEX6, PFAS, PGM2L1, PHIP, PHTF1, PI4KB, PIANP, PIGV, PIH1D2, PIK3IP1, PIK3R1, PIK3R6, PITX3, PKD2, PKHD1, PLA2G2C, PLA2G3, PLA2G4F, PLAAT1, PLAC8L1, PLAU, PLCB2, PLCZ1, PLEKHA1, PLEKHA8, PLEKHH2, PLGRKT, PLK2, PLLP, PLOD2, PLXNB1, PLXND1, PMS1, PNISR, PNKD, PNLDC1, PNOC, POC1B, POFUT4, POLG2, POLH, POLQ, POLR2C, POP1, POP5, POPDC2, POU2AF3, POU3F3, PPARD, PPIC, PPIL6, PPM1G, PPM1H, PPME1, PPP1R12A, PPP1R16B, PPP1R1C, PPP1R42, PPP1R9A, PPP4R3B, PPWD1, PRADC1, PRDM14, PRDM8, PREPL, PRKAA2, PRKAB1, PRKAR2A, PRKG2, PROX2, PRPF4, PRR11, PRRX1, PRSS48, PRTG, PRUNE1, PSMB10, PSMD3, PSME3IP1, PTBP2, PTCH1, PTGER2, PTGR3, PTGS2, PTH1R, PTPN5, PTPN6, PTPRF, PTPRK, PTPRQ, PTPRU, PUM2, PURA, PUS7L, PXYLP1, QDPR, QKI, QRSL1, QSOX1, RAB25, RAB2B, RAB42, RAB43, RAB6A, RAB6B, RAB8B, RABEP2, RAD17, RAD21, RAD51B, RAG2, RANBP17, RANGRF, RAP1GAP, RAP1GAP2, RAP2A, RAP2B, RAPH1, RAVER2, RBM22, RBM45, RBM5, RBMS2, RBP4, RCVRN, RELCH, RELL1, RELT, REM1, REP15, REXO2, RFX6, RFX7, RGL2, RGS10, RGS18, RGS21, RGS9, RHBDD1, RHOV, RIPOR1, RITA1, RLF, RMND1, RNF10, RNF13, RNF14, RNF145, RNF214, RNF222, RNF25, RNF41, RNF6, RPAIN, RPE65, RPGRIP1L, RPP30, RPS6KA1, RPS6KL1, RRAD, RRAGD, RRP15, RSPO3, RSPRY1, RSU1, RTN4IP1, RTN4RL1, RTTN, RUBCN, RUFY3, RUSC1, RYBP, S100A1, S100A13, S100A4, SACK1B, SALL2, SAP25, SAP30L, SAPCD1, SARS1, SATB1, SATB2, SC5D, SCAF11, SCEL, SCG2, SCLT1, SCRN1, SCUBE3, SDC1, SDE2, SDHC, SDR42E1, SDSL, SEC23A, SEC31B, SECISBP2L, SEL1L3, SELENOF, SELENOM, SELENOT, SEMA3F, SEMA4D, SERAC1, SERINC4, SERPINB7, SERPINC1, SESN1, SETD2, SFR1, SFXN3, SGCE, SH2B1, SH2D5, SH3BGRL2, SH3BGRL3, SHF, SHISA5, SIAH2, SIDT1, SIDT2, SIGLEC1, SIGLEC15, SIM1, SIRAL1, SIRT5, SKOR2, SLC10A2, SLC12A1, SLC12A3, SLC12A4, SLC16A14, SLC19A2, SLC24A2, SLC24A4, SLC24A5, SLC25A11, SLC25A20, SLC25A27, SLC25A3, SLC25A35, SLC25A44, SLC26A5, SLC2A12, SLC30A10, SLC35C1, SLC35D1, SLC39A6, SLC43A2, SLC4A1, SLC4A3, SLC51B, SLC5A9, SLC6A11, SLC6A2, SLC6A7, SLC7A11, SLC9A2, SLC9A4, SLC9A9, SLCO2A1, SLCO4C1, SLF2, SLFNL1, SLIT1, SLITRK5, SLK, SLMAP, SLU7, SMAD5, SMAD6, SMAD7, SMARCC2, SMCO2, SMNDC1, SMO, SMTNL2, SMYD5, SNRNP40, SNRNP48, SNTN, SNX13, SNX17, SNX19, SNX22, SNX25, SNX27, SOAT2, SOD3, SOX14, SOX17, SP1, SP7, SPARCL1, SPATA17, SPATA46, SPEG, SPINT1, SPP1, SPRY2, SPRYD3, SPRYD4, SRCIN1, SRF, SRP9, SSMEM1, SSTR1, ST8SIA4, STAB1, STAM2, STARD7, STBD1, STEAP4, STING1, STK17B, STK31, STK32A, STK36, STMN2, STN1, STOX1, STRADA, STRIP1, STRIP2, STRN, STRN3, STT3A, STT3B, STXBP5, SUCO, SUDS3, SUV39H2, SYBU, SYDE2, SYNDIG1L, SYNGAP1, SYNJ1, SYT13, SYT6, TAF10, TAF2, TAF8, TARBP2, TBC1D23, TBC1D9, TBCCD1, TBX20, TBX3, TBX4, TCEA3, TCEANC2, TCF24, TCP1, TDP1, TEKT3, TENT5A, TERB1, TERF2, TET2, TEX30, TEX38, TEX47, TFAP2B, TFEB, TFG, TGFB2, TGFB3, TGM1, TGM2, TGM5, TGM7, THBS4, THTPA, TIGAR, TIMELESS, TIMMDC1, TIPARP, TLCD2, TLN1, TM9SF4, TMBIM1, TMC2, TMED8, TMEFF2, TMEM102, TMEM107, TMEM131L, TMEM132A, TMEM154, TMEM156, TMEM168, TMEM170B, TMEM178A, TMEM184B, TMEM184C, TMEM201, TMEM209, TMEM214, TMEM237, TMEM26, TMEM59, TMEM63B, TMEM68, TMEM74, TMEM9B, TMOD4, TMPRSS11D, TMPRSS11F, TMPRSS5, TMTC4, TNFRSF1A, TNIK, TNN, TOGARAM1, TOMM20L, TOMM6, TOR1AIP1, TOR1AIP2, TP53BP1, TPP1, TRA2B, TRAF3IP2, TRAIP, TRAK2, TRANK1, TRDMT1, TRIM35, TRIM44, TRIM63, TRIM8, TRIM9, TRIT1, TRPV1, TSHB, TSHR, TSPAN33, TSPAN5, TSPYL5, TTC13, TTC21B, TTC23L, TTC4, TTC7A, TUBA4A, TUBE1, TUBGCP4, TUFM, TULP3, TUT4, TUT7, TWF1, TWNK, TXNDC12, TXNDC16, TXNDC5, TYR, TYW3, TYW5, U2SURP, UBA3, UBA7, UBE2Q1, UBE2U, UBE3D, UBQLN4, UHRF2, UNC5B, UNC5CL, UNC80, USO1, USP1, USP21, USP24, USP33, USP37, USP38, USP43, USP48, USP49, USP50, USP6NL, UTP18, UTP23, VCPIP1, VIT, VPS13C, VPS37A, VPS39, VSIG2, VWA2, VWA3A, VWA8, VWC2L, WDR35, WDR55, WFIKKN2, WIPI1, WNT11, WNT16, WNT3, WNT7A, WNT9B, WSCD1, WTAP, XKR4, XKR6, XKR9, XPO1, XPO5, XRCC5, XTBD1, YAF2, YARS2, YTHDF2, ZBTB10, ZBTB41, ZBTB47, ZC2HC1C, ZDHHC21, ZDHHC22, ZFHX2, ZFYVE1, ZFYVE19, ZFYVE26, ZFYVE27, ZIC2, ZIC5, ZMAT2, ZMYM2, ZMYND12, ZNF106, ZNF282, ZNF318, ZNF319, ZNF503, ZNF513, ZNF518A, ZNF521, ZNF532, ZNF608, ZNF652, ZNF76, ZNF821, ZNF827, ZSCAN29, ZW10

Column: mmc14.xlsx-Cons_PEIs_in_GOM_hg38-Table_S14_Species_conserved_and_human-specific_PEIs_of_each_adipose_tissue_across_three_mammals
Caption: Supplementary Table 14
Genes (2445): AAMP, ABCA1, ABCA3, ABCF1, ABHD10, ABHD14A, ABHD16B, ABHD2, ABL1, ABLIM1, ABLIM3, ABRAXAS2, ABTB2, ACBD3, ACBD6, ACHE, ACKR2, ACKR5, ACMSD, ACRBP, ACSS1, ACSS2, ACTB, ACTG1, ACTMAP, ACTN4, ACTR1A, ACYP1, ADAM12, ADAM19, ADAMTS1, ADAMTS10, ADAMTS15, ADAMTS16, ADAMTSL2, ADAMTSL4, ADCK2, ADCY6, ADCY7, ADD3, ADGRA2, ADGRA3, ADGRL1, ADIPOQ, ADIPOR2, ADM, ADNP, ADO, ADPGK, ADPRH, ADRB2, ADSL, AFDN, AFF1, AFG2A, AFG2B, AGO2, AHCYL1, AHCYL2, AHNAK, AIMP2, AJUBA, AKAP12, AKAP8, AKAP8L, AKIRIN2, AKR1D1, AKR1E2, ALAD, ALDH1A3, ALDH3A1, ALDH4A1, ALG5, ALKBH2, AMBP, AMHR2, AMOTL2, AMPD2, ANAPC13, ANAPC16, ANGPT4, ANGPTL2, ANKFY1, ANKH, ANKRD1, ANKRD12, ANKRD39, ANKRD40, ANKRD44, ANKRD6, ANKS1A, ANO1, ANO6, ANTXR1, ANXA11, ANXA13, ANXA6, AOC2, AOX1, AP1G2, AP1M2, AP2S1, AP3M2, AP3S2, AP4E1, AP5B1, AP5S1, APBB2, APCDD1, APEH, APH1B, APLP2, APMAP, APOA2, APOF, APOH, APP, AQP5, AQP6, ARAP1, ARAP2, ARAP3, ARF6, ARFGAP2, ARFGAP3, ARFGEF2, ARFRP1, ARHGAP10, ARHGAP12, ARHGAP18, ARHGAP23, ARHGAP26, ARHGAP29, ARHGAP31, ARHGAP35, ARHGAP42, ARHGEF1, ARHGEF10L, ARHGEF12, ARHGEF17, ARHGEF18, ARHGEF28, ARHGEF37, ARID1A, ARID1B, ARID3A, ARID4B, ARID5B, ARL4A, ARL4C, ARL4D, ARL5A, ARL6IP4, ARLN, ARMC12, ARMC2, ARMC9, ARMH3, ARPC3, ARPC5, ARPC5L, ARRB1, ARRB2, ARRDC2, ARRDC3, ARTN, ASAP2, ASAP3, ASB6, ASCC1, ASGR1, ASGR2, ASIC1, ATF7IP, ATG101, ATG4D, ATL1, ATL2, ATP13A3, ATP1A1, ATP23, ATP2B4, ATP5MC3, ATP5PF, ATP6V0A1, ATP6V0D2, ATP6V1C2, ATP6V1F, ATPAF2, ATXN2, ATXN7L3, AVIL, AXDND1, AXL, AZIN2, B3GNT7, B4GALT1, B4GALT5, BAG4, BAIAP2, BAIAP2L2, BAK1, BAMBI, BARX1, BARX2, BCAR3, BCAS4, BCL2L12, BCL2L14, BCL6, BCL9L, BCO1, BCR, BDKRB2, BECN1, BEST1, BEST4, BFSP1, BGLAP, BHLHE40, BHLHE41, BICD2, BICRA, BIN3, BLOC1S4, BMP2K, BMP6, BMPR2, BOLL, BRAP, BRD3, BRD7, BRDT, BRF2, BRME1, BSCL2, BSDC1, BTBD16, BTBD17, BTBD19, BTG1, BUB1, BYSL, C10orf105, C10orf67, C13orf46, C17orf107, C19orf12, C19orf47, C1QA, C1QB, C1QC, C1QL4, C1orf105, C1orf159, C1orf21, C1orf210, C1orf232, C22orf23, C2CD5, C3orf18, C3orf49, C6orf120, C6orf136, C9, C9orf43, C9orf50, CA11, CA2, CABLES1, CABP7, CACNA1G, CACNA1I, CACNA2D2, CACYBP, CALCRL, CALHM4, CALM1, CALM2, CALML4, CAMK1D, CAMK1G, CAMK2D, CAMK2G, CAMK2N1, CAPG, CAPN7, CAPZB, CARMIL2, CARMIL3, CASKIN2, CASP7, CASQ1, CASQ2, CASTOR1, CATIP, CAV1, CAVIN1, CBL, CBLC, CBLN3, CBX2, CBX4, CBX5, CBX6, CBX8, CC2D1A, CC2D2A, CCAR2, CCDC107, CCDC110, CCDC112, CCDC124, CCDC127, CCDC134, CCDC142, CCDC177, CCDC181, CCDC188, CCDC194, CCDC28A, CCDC42, CCDC60, CCDC62, CCDC8, CCDC80, CCDC85B, CCDC85C, CCDC9, CCDC92, CCDC97, CCIN, CCK, CCL14, CCL16, CCL17, CCL22, CCN2, CCN6, CCND1, CCND3, CCNG2, CCR10, CCR2, CCR5, CCR7, CCS, CCSER1, CCT8, CD164L2, CD276, CD34, CD3D, CD3G, CD82, CD9, CD93, CDAN1, CDC16, CDC42BPG, CDC42EP1, CDC42EP2, CDC42EP3, CDC42EP4, CDC6, CDH24, CDHR4, CDK2AP1, CDK6, CDK9, CDKAL1, CDKL3, CDKN1B, CDKN1C, CDKN2D, CDKN3, CDRT4, CDX2, CEBPA, CEBPB, CEBPD, CELF5, CELSR1, CENPA, CENPM, CEP120, CEP250, CEP55, CEP63, CEP76, CETN1, CFAP100, CFAP20, CFAP45, CFAP58, CFAP77, CFAP97D1, CFD, CFL2, CGNL1, CH25H, CHAC1, CHD3, CHD9, CHMP4B, CHODL, CHRD, CHRM4, CHRNA1, CHRNA2, CHRNA3, CHRNB2, CHRNB3, CHST11, CHST15, CHST3, CHSY1, CIAPIN1, CIB2, CIB3, CIBAR2, CIDEA, CIMIP1, CIMIP6, CIPC, CISD2, CISH, CITED2, CLASP1, CLCN2, CLDN19, CLDN5, CLIC4, CLINT1, CLP1, CLPSL2, CLPX, CLRN3, CLUL1, CMIP, CMKLR1, CMSS1, CNBP, CNIH3, CNNM2, CNOT10, CNPPD1, CNR2, CNTFR, CNTNAP1, COG4, COL14A1, COL18A1, COL1A1, COL1A2, COL27A1, COL3A1, COL4A2, COL4A3, COL5A1, COL6A3, COMTD1, COPG1, COPS8, COPZ1, COQ2, COQ9, CORO1C, CORO2B, CORO6, COX20, COX4I2, COX8A, CPEB4, CPED1, CPLANE2, CPLX4, CPN1, CPNE5, CPSF4, CPSF4L, CPT2, CPVL, CRAT, CREB3L2, CREB3L4, CREBBP, CRELD2, CREM, CRIM1, CRISPLD2, CRLF1, CRTC2, CRTC3, CRY1, CRYGN, CRYGS, CRYZ, CRYZL1, CSF1, CSF3, CSK, CSNK1A1, CSRP1, CSTF1, CSTPP1, CTBP1, CTCFL, CTDSP1, CTDSP2, CTDSPL, CTNNA3, CTRC, CTSA, CTSC, CTSW, CTSZ, CUEDC1, CUL3, CUX1, CX3CR1, CXCL16, CXCR5, CXCR6, CXXC5, CYB561D2, CYC1, CYP1B1, CYP24A1, CYP26B1, CYP27B1, CYP2S1, CYP2U1, CYP8B1, CYRIA, CYTH3, DAAM1, DAB1, DAD1, DAO, DBN1, DCAF1, DCDC2, DCLK2, DCN, DCPS, DCUN1D3, DDAH2, DDIT4, DDR1, DDR2, DDX20, DDX23, DDX25, DDX39B, DDX54, DDX55, DDX56, DDX59, DDX6, DEFB124, DEGS2, DELE1, DENND2A, DENND4A, DENND6A, DENND6B, DEPTOR, DGKD, DHH, DHRS1, DHRS7C, DHX16, DHX30, DHX40, DHX8, DIP2B, DIPK1A, DLG1, DLL4, DLX3, DMAC2L, DMC1, DNAAF10, DNAJB4, DNAJC22, DNAJC27, DNAJC5B, DNAJC5G, DNASE2B, DNM2, DNMBP, DNPEP, DOC2A, DOC2B, DOCK3, DOCK4, DOCK7, DOLK, DPCD, DPF2, DPF3, DPH1, DPM2, DRC12, DRC7, DSCAML1, DSCC1, DSN1, DTL, DTX1, DUSP1, DUSP15, DUSP16, DUSP22, DUSP23, DUSP29, DUSP3, DUSP4, DUSP5, DVL3, DYNLT4, DYRK1A, DYRK2, E2F2, EARS2, EBF1, ECE1, ECHDC3, EDEM2, EDIL3, EED, EEF1AKMT3, EEF1G, EEF2K, EEPD1, EFCAB5, EFCAB9, EFEMP1, EFEMP2, EFNA2, EFR3B, EGR1, EGR3, EHD1, EHD2, EIF1AD, EIF1B, EIF3L, EIF4A1, EIF4G3, ELANE, ELF1, ELF3, ELFN2, ELK3, ELK4, ELL, ELMO2, ELN, ELOVL3, EMC4, EME2, EML1, EML3, EMP1, EMP2, EMX2, ENAH, ENC1, ENDOU, ENG, ENKUR, ENSA, EOMES, EP300, EPAS1, EPB41, EPB41L4A, EPC1, EPHA2, EPHB2, EPHB3, EPHX2, EPS8, EPS8L3, ERAP2, ERCC4, ERGIC1, ERN1, ERP27, ERRFI1, ESAM, ESPL1, ESRP2, ESYT1, ESYT2, ETHE1, ETNK2, ETS2, ETV4, EVA1B, EVX1, EVX2, EXOC6, EXOC7, EXOSC2, EXOSC4, EXT1, F3, FAAP20, FABP4, FABP5, FADD, FADS3, FAH, FAM110A, FAM110D, FAM117A, FAM131C, FAM133B, FAM171A1, FAM174B, FAM177B, FAM194C, FAM216A, FAM43A, FAM53B, FAM78A, FAM91A1, FASTKD2, FBN3, FBXL14, FBXL18, FBXL19, FBXO2, FBXO32, FBXO34, FCHSD2, FCMR, FCRL6, FES, FFAR2, FGD6, FGF1, FGF18, FGFR1, FGL1, FGR, FHIP2A, FIBP, FIGN, FILIP1, FIMP1, FIZ1, FJX1, FKBP5, FKBP8, FLI1, FLNB, FLOT1, FLOT2, FMNL1, FMNL2, FMNL3, FMO4, FMOD, FNBP1, FNBP1L, FNDC3B, FNDC5, FNDC8, FOLR2, FOS, FOSL1, FOSL2, FOXC1, FOXC2, FOXD2, FOXF1, FOXJ1, FOXK1, FOXL1, FOXM1, FOXN3, FOXO1, FOXP1, FOXP2, FOXS1, FPGS, FRMD8, FRS3, FSCN1, FSCN2, FUBP1, FXYD1, FXYD6, FYN, FZD4, FZD5, FZD7, GAB1, GAB2, GABRG2, GABRR3, GADD45A, GADD45B, GADD45G, GALE, GALNT1, GALNT16, GALNTL6, GALR3, GAREM2, GARIN4, GARRE1, GAS7, GASK1B, GATA2, GATA6, GATAD2A, GATM, GBF1, GBX2, GCK, GCN1, GDF11, GDF5, GDF7, GDPD5, GEMIN6, GFAP, GFI1B, GFOD1, GFRA2, GGPS1, GGT7, GHRH, GHRHR, GID4, GIGYF1, GIPC2, GJA1, GJA4, GJB3, GJC1, GLG1, GLI1, GLS2, GLTPD2, GLUL, GNA12, GNA15, GNAI2, GNAI3, GNAQ, GNAT1, GNB1L, GNB4, GNG3, GNL1, GNMT, GNPDA1, GNPTAB, GOLGA5, GOLIM4, GORASP1, GOT1, GP1BB, GPAA1, GPAM, GPANK1, GPAT3, GPATCH3, GPATCH4, GPCPD1, GPD1, GPD2, GPM6A, GPR107, GPR142, GPR153, GPR157, GPR162, GPR179, GPR18, GPR3, GPR45, GPRC5B, GPSM2, GPX1, GPX3, GPX4, GRAMD2B, GRAMD4, GRB2, GRIN2C, GRIN3B, GRK2, GRK3, GRN, GSG1, GSK3B, GSS, GTF3C6, GTSE1, GUCA1B, GUCY2D, GXYLT1, GYS2, HACL2, HAGH, HAPLN2, HAUS8, HBEGF, HBQ1, HCAR1, HCFC2, HCRTR1, HDAC10, HDAC7, HDDC2, HDGFL1, HECTD3, HECTD4, HEG1, HELT, HEMK1, HES1, HES3, HEXB, HEY1, HEY2, HIC1, HIF1A, HIGD1B, HINT3, HIP1R, HKDC1, HLX, HMG20A, HMGA1, HMGN4, HMX3, HNF1A, HNRNPA1, HNRNPD, HNRNPLL, HNRNPM, HNRNPU, HNRNPUL1, HORMAD2, HOXA1, HOXA11, HOXA13, HOXA2, HOXA3, HOXA5, HOXA7, HOXB1, HOXB13, HOXB3, HOXB4, HOXB5, HOXB6, HOXB7, HOXB8, HOXB9, HOXC10, HOXC11, HOXC4, HOXC5, HOXC6, HOXC8, HOXC9, HOXD12, HOXD13, HOXD3, HOXD4, HOXD8, HOXD9, HPCA, HPCAL1, HPS3, HS1BP3, HS3ST6, HSD11B1, HSDL2, HSP90AB1, HSPA14, HSPA1L, HSPA9, HSPB3, HTR3A, HTRA1, HTRA3, HTRA4, HUNK, ICA1L, ICAM4, ICAM5, ID1, ID2, ID3, ID4, IER3, IER5, IER5L, IFFO2, IFI6, IFNGR2, IFNLR1, IFT25, IFT52, IGF1R, IGF2, IGFBP2, IGFBP4, IGFBP6, IHH, IKBKB, IL10RA, IL16, IL17REL, IL27, IL27RA, IL34, IL6, IL6ST, IL9, ILF2, ILK, INA, INHA, INHBB, INHBC, INHBE, INKA2, INO80C, INPP5D, INPP5F, INPP5K, INS, INSIG1, INSR, INTS6, INTS7, IPO13, IPO9, IQCH, IQGAP1, IRF1, IRF2, IRF3, ISCA2, ISCU, ISLR, ITGA1, ITGA6, ITGA8, ITGA9, ITGB1, ITGB2, ITGB4, ITGB5, ITGB6, ITGB7, ITIH2, ITIH5, ITM2B, ITPK1, ITPKB, ITPKC, ITPRIP, ITSN1, IVNS1ABP, JADE2, JAK2, JAM3, JARID2, JCAD, JDP2, JMJD1C, JPT2, KANK2, KANSL1, KAT6A, KAT7, KATNAL1, KCNB1, KCNC1, KCNC4, KCNH2, KCNH3, KCNIP2, KCNJ15, KCNJ2, KCNK17, KCNMA1, KCNN3, KCNN4, KCNU1, KCTD12, KCTD15, KDM4B, KHDC4, KHNYN, KIAA0319L, KIAA1614, KIF12, KIF13A, KIF13B, KIF1B, KIF23, KIF27, KIF2C, KIF3C, KIFC3, KIRREL1, KLF10, KLF15, KLF2, KLF3, KLF7, KLHDC10, KLHDC4, KLHDC8B, KLHDC9, KLHL28, KLHL3, KLHL35, KLHL36, KLHL38, KLHL8, KMT2D, KMT5A, KPNA3, KRAS, KRI1, KRT74, KRT8, KTN1, L2HGDH, LAG3, LAMA3, LAMA4, LAMTOR1, LARP1, LBX1, LBX2, LCLAT1, LDHD, LDLRAD2, LECT2, LEKR1, LGALS12, LGALS2, LGALS3BP, LGR4, LHFPL6, LHFPL7, LIF, LIMD1, LITAF, LLGL2, LMBR1L, LMLN, LMNA, LMNB1, LMNB2, LMOD1, LOXHD1, LPCAT2, LPCAT3, LPL, LRATD2, LRBA, LRCH1, LRFN1, LRFN3, LRMDA, LRP1, LRP4, LRP6, LRRC32, LRRC38, LRRC42, LRRC43, LRRC51, LRRC8A, LRRC8C, LRRC8D, LRRK1, LSG1, LSM4, LTA4H, LTBP4, LTBR, LTO1, LUM, LURAP1, LURAP1L, LUZP1, LUZP2, LY6G5C, LY6G6C, LY86, LYL1, LYSMD1, LYZL4, MACC1, MACIR, MACROD1, MAFF, MAGEF1, MAIP1, MALT1, MAML2, MAML3, MAMSTR, MAN1C1, MANF, MAP1B, MAP2K1, MAP3K1, MAP3K14, MAP3K20, MAP3K5, MAP3K6, MAP3K7CL, MAP3K8, MAP7D1, MAPK11, MAPK13, MAPK14, MAPK1IP1L, MAPKAPK3, MAPKBP1, MARCHF10, MARCKS, MARVELD2, MAT2A, MATN1, MATN3, MATN4, MCAM, MCEMP1, MCL1, MDFIC, MDH1B, MECOM, MED11, MED13, MED13L, MED20, MED8, MEI1, MEIOB, MEIS1, MEIS2, MEOX1, MESP1, MESP2, MET, METTL1, METTL4, METTL9, MEX3A, MFAP5, MFGE8, MFHAS1, MFSD2A, MGARP, MGAT5, MGAT5B, MGLL, MGME1, MIDEAS, MILR1, MINK1, MISP, MISP3, MLKL, MLLT10, MLLT3, MLLT6, MLST8, MLXIP, MMAA, MMACHC, MMADHC, MMP14, MMP28, MMS19, MOCS2, MON1B, MON2, MORC2, MORN1, MORN3, MORN5, MOSMO, MOSPD3, MR1, MRPL21, MRPL33, MRPL4, MRPL40, MRPL52, MRPS10, MRPS18A, MRPS23, MRPS28, MRPS34, MRPS6, MRPS9, MRTFA, MSC, MSI1, MSRB1, MSX1, MTA2, MTCH1, MTCL1, MTCL2, MTDH, MTFR1L, MTHFSD, MTMR12, MTNAP1, MTO1, MTSS1, MTSS2, MVB12A, MVB12B, MVP, MXD1, MYBL1, MYCL, MYG1, MYH3, MYH7B, MYH9, MYL10, MYL12A, MYL6, MYLK2, MYMK, MYO10, MYO1A, MYO1D, MYO1E, MYO9B, MYOF, MYOZ1, MYOZ3, N4BP1, NAA15, NAA20, NAA40, NABP1, NABP2, NACC1, NANOS3, NAPG, NAT10, NCALD, NCK1, NCLN, NCOA2, NCOA3, NCOA7, NCOR2, NCR3, NDFIP1, NDFIP2, NDRG1, NDRG4, NDUFA8, NDUFS7, NDUFS8, NDUFV2, NEBL, NECAP1, NECTIN2, NECTIN4, NEDD4L, NEDD9, NEIL2, NEK9, NELFCD, NEMP1, NENF, NES, NET1, NEURL1B, NEURL2, NFAT5, NFATC1, NFATC2, NFE2L3, NFIC, NFIL3, NFIX, NFKB2, NFKBIA, NFKBIE, NFKBIL1, NFKBIZ, NFS1, NHEJ1, NHERF2, NHERF4, NIBAN1, NIBAN2, NICN1, NID2, NIP7, NIPBL, NKX2-2, NKX3-2, NLRC5, NLRP6, NMB, NME1, NME3, NMRK1, NNAT, NOC3L, NODAL, NOG, NOL7, NOP9, NOSIP, NPAS1, NPC2, NPR1, NPRL3, NPTX1, NPW, NR1I3, NR4A1, NR4A2, NR6A1, NRG2, NRP1, NRSN2, NSD1, NSD3, NSMCE1, NT5C2, NTHL1, NTMT1, NTN1, NTN3, NTN4, NTN5, NTNG2, NUAK1, NUDT6, NUFIP1, NUMA1, NUMB, NUP107, NUP188, NXN, NXNL2, NXPH3, NXT1, NYAP1, ODF2L, OGA, OGDH, OGFOD2, OGN, OLFM2, OLFML2A, OLFML2B, OMA1, OPTC, OR10D3, OR2AT4, OR56A1, OR6K6, ORAI3, OSM, OSTF1, OTUB1, OVOL1, OXNAD1, P2RX1, P2RY14, P3H3, P3R3URF, PACS1, PACSIN2, PADI2, PADI3, PAFAH2, PALM3, PAN3, PAPPA, PAQR3, PARP2, PARP3, PARVA, PARVB, PCBP1, PCBP4, PCDH1, PCDH12, PCDHGA4, PCDHGB5, PCGF1, PCNX1, PCOLCE, PDCD4, PDGFB, PDGFRA, PDGFRB, PDK4, PDLIM2, PDLIM5, PDLIM7, PDXP, PDYN, PDZD9, PEAK1, PECAM1, PELI1, PELO, PELP1, PEMT, PER1, PERCC1, PERP, PEX10, PFDN4, PFDN5, PGGHG, PGPEP1, PGS1, PHAF1, PHAX, PHLDA1, PHLDA2, PHLPP1, PHYHD1, PICALM, PICK1, PIEZO1, PIF1, PIGF, PIGU, PIGV, PIK3C2B, PIK3CA, PIK3CB, PIK3IP1, PIM1, PINK1, PINX1, PIP4K2C, PIP5KL1, PIRT, PITPNM2, PITX3, PIWIL1, PIWIL2, PKDCC, PKNOX2, PLA2G2E, PLA2G4E, PLA2G6, PLAAT5, PLAT, PLAU, PLB1, PLCG1, PLCG2, PLD2, PLEC, PLEKHA1, PLEKHA2, PLEKHA6, PLEKHG1, PLEKHG6, PLEKHH3, PLK2, PLK3, PLLP, PLOD3, PLPP1, PLVAP, PLXDC1, PLXDC2, PLXNA1, PLXNA2, PLXND1, PMF1-BGLAP, PMM1, PNKD, PNO1, PNRC1, POC1A, POC1B, POFUT2, POGLUT1, POLB, POLL, POLR2E, POLR2F, POLR2H, POLR3E, POLR3H, POMGNT1, POP4, POP5, POP7, POSTN, POU2AF3, POU2F3, PPARD, PPARG, PPARGC1B, PPCDC, PPFIBP1, PPM1M, PPM1N, PPP1CB, PPP1R12A, PPP1R18, PPP1R21, PPP1R3B, PPP1R3C, PPP1R8, PPP2R1B, PPP2R3C, PPP2R5A, PPP2R5E, PPP3CA, PPTC7, PRDM11, PRDM12, PRELP, PREX1, PRF1, PRICKLE2, PRKCA, PRKCE, PRKD2, PRM2, PRMT9, PROSER1, PROSER2, PRPF19, PRPF6, PRPH, PRPSAP1, PRR12, PRR14L, PRR3, PRR7, PRRC2A, PRSS48, PRSS51, PSD2, PSMB11, PSMC3IP, PSMD12, PSMD6, PSPC1, PTBP3, PTCD2, PTCH2, PTGER2, PTGER4, PTGES, PTGS1, PTGS2, PTK2, PTK2B, PTN, PTP4A2, PTPA, PTPN1, PTPN2, PTPRA, PTPRE, PTPRG, PTPRJ, PTPRN, PUM1, PUS3, PWWP3A, PXN, PYGL, PYM1, QKI, QNG1, QRICH2, QTRT1, RAB10, RAB11A, RAB11FIP5, RAB26, RAB3B, RAB3IL1, RACGAP1, RAD18, RAD54L2, RAD9B, RAE1, RAI1, RALGAPA2, RALGPS2, RAP1B, RAP2B, RAPGEF1, RAPGEF3, RAPGEF4, RARA, RARS2, RASAL2, RASAL3, RASD1, RASEF, RASGRP1, RASL11A, RASSF1, RASSF5, RAX, RB1, RBBP9, RBFOX2, RBM17, RBM19, RBM22, RBM38, RBM39, RBMS2, RBPJ, RBPMS, RBX1, RCAN1, RCE1, RCOR2, RDH10, RECQL5, REEP3, REM1, REN, RER1, RERE, RETREG2, REV3L, REX1BD, RFTN1, RFX1, RFX5, RGCC, RGL1, RGS1, RGS16, RGS2, RGS3, RHBDF2, RHEBL1, RHNO1, RHO, RHOB, RHOF, RHOU, RICTOR, RILP, RILPL1, RIMKLB, RIOK2, RIOX1, RIPOR1, RITA1, RLN3, RMC1, RNASE10, RNASE4, RNASEL, RND1, RND2, RNF114, RNF14, RNF144A, RNF144B, RNF19B, RNF212B, RNF217, RNF222, RNF41, RNF7, RNGTT, RNH1, ROBO3, ROCK1, ROCK2, ROM1, ROMO1, RPAP3, RPH3AL, RPL11, RPL19, RPL26L1, RPL28, RPL29, RPL31, RPRD1B, RPS23, RPS6KA2, RPS6KA5, RPS6KL1, RPUSD4, RRBP1, RREB1, RRH, RRP1, RRP15, RRP8, RRP9, RSPH3, RSPH9, RTF2, RTN4RL1, RTN4RL2, RTP4, RTRAF, RTTN, RUNDC3A, RUNX1T1, RUSC2, RUVBL1, RWDD4, RXFP2, RXFP4, RXRA, S1PR1, S1PR4, SACK1F, SACM1L, SAG, SAMD10, SAMD4A, SAMD5, SAMD8, SAP30BP, SART3, SBF2, SBK2, SBNO2, SC5D, SCAF8, SCARA3, SCARA5, SCARF1, SCD, SCGB1A1, SCIMP, SCN2B, SCN3A, SCN4B, SCNN1A, SCNN1D, SCOC, SCRG1, SCRN2, SCRT2, SCUBE1, SCYL1, SDAD1, SDCBP2, SEC14L1, SEC24B, SEMA4A, SEMA4B, SEMA4C, SEMA5B, SEMA6B, SEMA6C, SEMA7A, SERINC3, SERINC5, SERP2, SERPINB12, SERPINB13, SERPINE1, SERPINF1, SERTAD2, SETD9, SF3A1, SF3A3, SF3B3, SF3B6, SFMBT2, SFTA2, SFXN4, SGCA, SH2B2, SH2B3, SH2D3C, SH2D6, SH2D7, SH3BP2, SH3PXD2A, SH3RF1, SHANK2, SHISA2, SHISA7, SHISA8, SHOC1, SHQ1, SIGIRR, SIGLEC15, SIK2, SIK3, SIRAL1, SIRT5, SIT1, SIX2, SKI, SKIDA1, SLC11A1, SLC16A10, SLC16A11, SLC16A12, SLC16A13, SLC16A6, SLC16A8, SLC1A2, SLC22A23, SLC22A8, SLC24A3, SLC25A16, SLC25A19, SLC25A25, SLC25A39, SLC25A45, SLC26A8, SLC27A3, SLC29A1, SLC29A3, SLC2A12, SLC35B1, SLC35F6, SLC38A10, SLC38A2, SLC39A1, SLC39A14, SLC39A5, SLC3A2, SLC40A1, SLC43A2, SLC44A3, SLC45A1, SLC48A1, SLC4A9, SLC52A3, SLC66A1, SLC67A1, SLC6A4, SLC6A6, SLC7A10, SLC7A5, SLC7A7, SLC7A8, SLC9A8, SLCO3A1, SLIT3, SMAD1, SMAD3, SMAD6, SMARCB1, SMARCC2, SMARCD1, SMC3, SMCO2, SMCO3, SMG7, SMG9, SMIM24, SMIM32, SMNDC1, SMOX, SMTN, SMUG1, SMURF1, SMURF2, SNAI1, SNAI2, SNAPC1, SNAPC5, SNRNP70, SNRPA, SNTB2, SNU13, SNUPN, SNX14, SNX15, SNX18, SNX19, SNX3, SNX30, SOAT2, SOCS1, SOCS3, SOCS5, SOCS6, SOCS7, SORBS3, SORCS2, SORT1, SOST, SP3, SP7, SP9, SPA17, SPAG4, SPARC, SPATA2, SPATA20, SPATA4, SPATC1, SPATS2L, SPC24, SPECC1, SPEN, SPG11, SPG7, SPINK4, SPMIP1, SPNS3, SPO11, SPOCD1, SPON1, SPOP, SPOUT1, SPP2, SPPL3, SPRY1, SPRY4, SPRYD4, SPSB1, SRC, SRFBP1, SRGAP1, SRGN, SRL, SRSF1, SRSF10, SRSF4, SRSF5, SRSF7, SRXN1, SSBP2, SSBP3, SSH1, ST14, ST3GAL1, ST6GALNAC4, ST6GALNAC6, STAG1, STARD10, STAT2, STAT3, STAT5A, STAT6, STIM1, STING1, STK10, STK11, STK17A, STK17B, STK32A, STK38L, STMN3, STOM, STRAP, STX5, STXBP1, SUDS3, SUFU, SULF2, SUOX, SUSD6, SVEP1, SYDE1, SYNC, SYNCRIP, SYNE3, SYNM, SYT13, SYT16, SYT17, SYTL1, SYVN1, SZT2, TAB1, TACR2, TAF10, TAF7, TAF8, TAGAP, TAGLN, TALDO1, TAMALIN, TANC1, TARBP1, TAS1R1, TASOR, TATDN3, TBC1D2, TBC1D23, TBC1D2B, TBL1XR1, TBPL1, TBX2, TBX3, TBXAS1, TCF12, TCF7L2, TCIM, TCTA, TEAD1, TEDC2, TEKT3, TEPSIN, TERF2, TESK2, TET1, TEX2, TEX35, TFAP2E, TFAP4, TFIP11, TFPI2, TFRC, TG, TGFB3, TGFBR2, TGFBR3, TGM2, THBS1, THG1L, THOC1, THPO, THRB, THTPA, THY1, TIGD3, TIGD7, TIMM17A, TIMP3, TIPARP, TIPE1, TIPE2, TLCD5, TLDC2, TLE3, TLE5, TLE6, TLX1, TLX2, TM4SF4, TM4SF5, TM7SF3, TMBIM1, TMED4, TMEM115, TMEM119, TMEM120A, TMEM120B, TMEM131L, TMEM132A, TMEM134, TMEM144, TMEM160, TMEM178A, TMEM184B, TMEM190, TMEM212, TMEM217, TMEM217B, TMEM223, TMEM238, TMEM242, TMEM247, TMEM259, TMEM270, TMEM39A, TMEM51, TMEM54, TMEM59L, TMEM70, TMEM87A, TMEM88, TMEM92, TMEM98, TMOD2, TMPRSS13, TNFAIP3, TNFAIP6, TNFRSF13C, TNFRSF1A, TNFRSF21, TNFSF13, TNFSF4, TNFSF9, TNNI2, TNP2, TNRC18, TNRC6C, TOE1, TOMM20, TOMM40L, TOP2A, TOR2A, TP53, TP53I11, TP53I3, TP53INP1, TP53INP2, TPCN1, TPD52L1, TPD52L2, TPP1, TPRG1, TPX2, TRAF1, TRAF3IP2, TRAF5, TRAIP, TRAK1, TRAM2, TRAP1, TRAPPC11, TRAPPC3, TRAPPC3L, TRAPPC9, TRDMT1, TREX1, TRIB1, TRIB2, TRIM25, TRIM35, TRIM39, TRIM69, TRIO, TRIOBP, TRIP4, TRIT1, TRMT1, TRMU, TROAP, TRPC4AP, TRPM7, TRPS1, TSC1, TSC2, TSC22D4, TSEN2, TSEN54, TSFM, TSHZ3, TSPAN1, TSPAN14, TSPAN18, TSPAN19, TSPAN3, TSPYL1, TTC16, TTC17, TTC21A, TTC36, TTF2, TTK, TTLL9, TTPAL, TTYH2, TUB, TUBB1, TUBD1, TUBGCP4, TUBGCP6, TULP1, TULP3, TUT7, TWF2, TXN2, TXNRD1, TYK2, TYW3, TYW5, UBA52, UBALD2, UBASH3B, UBE2B, UBE2D2, UBE2J2, UBE2K, UBE2Q1, UBE2S, UBE3D, UBE4A, UBFD1, UBL3, UBLCP1, UBTD1, UBXN1, UFSP1, UGCG, ULK4, UPK1A, UPK2, UPK3A, UQCC3, UQCR10, UROD, USE1, USO1, USP12, USP36, USP38, USP4, USP6NL, UST, UTP25, UTRN, UVRAG, VAMP1, VAPB, VARS1, VARS2, VAT1, VAV2, VCF1, VCL, VCPKMT, VEGFA, VEZF1, VEZT, VIM, VIPR2, VMO1, VPS13D, VPS18, VPS25, VSIG10L2, VSIR, VWA3A, VWA7, WASF2, WBP4, WDFY3, WDR17, WDR18, WDR26, WDR35, WDR38, WDR59, WDR73, WFIKKN2, WIPI1, WNK1, WNK4, WNT11, WNT6, WNT7B, WRAP53, WSB1, WT1, WTAP, WWC2, WWTR1, XBP1, XKR9, XPO1, XRRA1, XTBD1, XYLB, YEATS4, YES1, YPEL2, YPEL4, YWHAH, ZBED5, ZBP1, ZBTB16, ZBTB2, ZBTB38, ZC2HC1B, ZC2HC1C, ZC3H10, ZCCHC24, ZCCHC8, ZDHHC17, ZDHHC18, ZEB1, ZFAND3, ZFAND5, ZFAT, ZFP36L1, ZFP36L2, ZFPM1, ZHX3, ZMAT5, ZMYND10, ZMYND15, ZNF277, ZNF281, ZNF326, ZNF366, ZNF384, ZNF385A, ZNF395, ZNF410, ZNF423, ZNF512B, ZNF524, ZNF532, ZNF575, ZNF579, ZNF593, ZNF598, ZNF608, ZNF609, ZNF618, ZNF691, ZNF697, ZNF703, ZNF740, ZNF784, ZNF830, ZNF865, ZNHIT1, ZNRF1, ZNRF2, ZNRF3, ZPLD1, ZWILCH
